Gene lists read by software from the paper's tables and supplementary files (Rummagene). Names were converted to human gene symbols, whatever the organism studied; row order is not kept.

Genes (15): CACNA1A, CHD2, FLNA, GABRA1, GABRG2, GBA1, KCNC1, KCNMA1, KCTD7, MFSD8, SCN1A, SLC2A1, SYNGAP1, SZT2, TPP1
Column: fneur-13-907228.nxml--Unnamed_1

Genes (42): AARS1, ABAT, ABCC2, ABCC8, ACADSB, ACOX1, ACTB, ACY1, ADAM22, ADCY5, ADGRG1, ADGRV1, ADK, ADSL, AFG3L2, AGA, AHI1, AKT1, ALDH4A1, ALDH5A1, ALDH7A1, ALG1, ALG11, ALG12, ALG13, ALG2, ALG3, ALG6, ALG8, ALG9, ALPL, AMACR, AMER1, AMT, AP3B2, AP4S1, APOL2, APOL4, APP, APTX, ARG1, ARHGAP31
Column: Table_1.docx-0-Gene
Caption: (PCR), and (c) having taken a genetic assessment, including trio-based targeted gene panels testing (**Supplementary Table 1**)  Click here for additional data file

Genes (42): ARHGEF15, ARHGEF9, ARL13B, ARSA, ARSB, ARSL, ARV1, ARX, ASAH1, ASPA, ATIC, ATN1, ATP13A2, ATP13A4, ATP1A2, ATP1A3, ATP2A2, ATP5F1A, ATP6AP2, ATP7A, ATPAF2, ATRX, ATXN10, B4GALT1, BANK1, BCKDHA, BCKDHB, BCKDK, BCS1L, BOLA3, BRAF, BSN, BTD, C4A, CACNA1A, CACNA1H, CACNB4, CACNG2, CAD, CARS2, CASK, MTRFR
Column: Table_1.docx-0-Gene_1
Caption: (PCR), and (c) having taken a genetic assessment, including trio-based targeted gene panels testing (**Supplementary Table 1**)  Click here for additional data file

Genes (42): CASR, CC2D2A, CDH13, CDH9, CDKL5, CEP152, CEP290, CHD2, CHD7, CHI3L1, CHRNA2, CHRNA3, CHRNA4, CHRNA5, CHRNA7, CHRNB2, CLCN2, CLCN4, CLCNKA, CLCNKB, CLN3, CLN5, CLN6, CLN8, CNPY3, CNTN5, CNTNAP2, COA5, COG1, COG4, COG5, COG6, COG7, COG8, COL18A1, COL1A1, COL4A1, COMT, COQ2, COQ8A, COQ9, COX14
Column: Table_1.docx-0-Gene_2
Caption: (PCR), and (c) having taken a genetic assessment, including trio-based targeted gene panels testing (**Supplementary Table 1**)  Click here for additional data file

Genes (42): COX15, COX6B1, CPA6, CPLX1, CPS1, CPT1A, CPT2, CSTB, CTNNA3, CTSA, CTSD, CTSF, CUL4B, CYB5R3, CYBB, CYFIP2, CYP2R1, CYP2U1, D2HGDH, DAO, DAOA, DBH, DBT, DCX, DDC, DDOST, DENND5A, DEPDC5, DGKD, DHCR7, DHFR, DIAPH3, DISC1, DLD, DMPK, DNAJC5, DNAJC6, DNASE1, DNM1, DOCK6, DOCK7, DOLK
Column: Table_1.docx-0-Gene_3
Caption: (PCR), and (c) having taken a genetic assessment, including trio-based targeted gene panels testing (**Supplementary Table 1**)  Click here for additional data file

Genes (42): DPAGT1, DPM1, DPM3, DPYD, DRD2, DRD3, DTNBP1, EBP, ECM1, EEF1A2, EFHC1, EHMT1, EIF2B1, EIF2B2, EIF2B3, EIF2B4, EIF2B5, ELP4, EMX2, EPB41L1, EPHB2, EPM2A, ERBB4, ERLIN2, ETFA, ETFB, ETFDH, EVC, FADD, FASN, FASTKD2, FBP1, FCGR2B, FGD1, FGF12, FGF8, FGFR3, FH, FKRP, FKTN, FLNA, FLVCR2
Column: Table_1.docx-0-Gene_4
Caption: (PCR), and (c) having taken a genetic assessment, including trio-based targeted gene panels testing (**Supplementary Table 1**)  Click here for additional data file

Genes (42): FOLR1, FOXG1, FOXP2, FOXRED1, FRRS1L, FUCA1, G6PD, GABBR2, GABRA1, GABRA6, GABRB1, GABRB2, GABRB3, GABRD, GABRG2, GALC, GALNS, GAMT, GATAD2B, GATM, GBA1, GCDH, GCK, GCSH, GFAP, GLB1, GLDC, GLRA1, GLRB, GLUD1, GLUL, GNAO1, GNE, GNPTAB, GNPTG, GNS, GOSR2, GPC3, GPHN, GRIA3, GRIN1, GRIN2A
Column: Table_1.docx-0-Gene_5
Caption: (PCR), and (c) having taken a genetic assessment, including trio-based targeted gene panels testing (**Supplementary Table 1**)  Click here for additional data file

Genes (59): GRIN2B, GRIN2D, GRN, GSS, GUF1, GUSB, GYS1, HAX1, HCN1, HDAC4, HEXA, HEXB, HFE, HGSNAT, HLA-DQA1, HLA-DQB1, HNF1B, HNRNPH1, HNRNPU, HP, HPD, HRAS, HSD17B10, HSD17B4, HTR2A, HTT, HYAL1, IDH2, IDS, IDUA, IER3IP1, IFNG, IL6, INPP5E, INS, INSR, IQSEC2, ITPA, KCNA1, KCNA2, KCNB1, KCNC1, SGSH, SHANK3, SHH, SHOC2, SIK1, SIX3, SLC12A5, SLC13A5, SLC16A2, SLC17A5, SLC19A3, SLC1A2, SLC1A3, SLC20A2, SLC25A12, SLC25A15, SLC25A19
Column: Table_1.docx-1-Gene
Caption: (PCR), and (c) having taken a genetic assessment, including trio-based targeted gene panels testing (**Supplementary Table 1**)  Click here for additional data file

Genes (59): KCNC2, KCNH1, KCNH5, KCNJ1, KCNJ10, KCNJ11, KCNMA1, KCNQ1, KCNQ2, KCNQ3, KCNT1, KCNT2, KCTD7, KDM5C, KIF11, KIF1A, KMT2D, KRAS, KRIT1, L2HGDH, LAMA2, LARGE1, LBR, LGI1, LGR4, LIAS, LIG4, LMX1B, LRPPRC, MAGI1, MAGI2, MAGT1, MAN1B1, MANBA, MAP2K1, MAP2K2, MAPK10, MBD5, MCCC2, MCOLN1, MCPH1, MDGA2, SLC25A22, SLC26A4, SLC2A1, SLC35A1, SLC35A2, SLC35C1, SLC46A1, SLC6A1, SLC6A8, SLC9A6, SLC9A9, SMC1A, SMPD1, SMS, SNIP1, SNRPN, SOBP
Column: Table_1.docx-1-Gene_1
Caption: (PCR), and (c) having taken a genetic assessment, including trio-based targeted gene panels testing (**Supplementary Table 1**)  Click here for additional data file

Genes (59): MDH2, ME2, MECP2, MED12, MEF2C, MFSD8, MGAT2, MLC1, MMACHC, MMUT, MOCS1, MOCS2, MOCS3, MOGS, MPC1, MPDU1, MPI, MR1, MTHFR, MTOR, MTR, MTRR, NAGLU, NDE1, NDN, NDUFA1, NDUFA11, NDUFA2, NDUFAF1, NDUFAF2, NDUFAF3, NDUFAF4, NDUFAF5, NDUFB3, NDUFS1, NDUFS2, NDUFS3, NDUFS4, NDUFS6, NDUFS7, NDUFS8, NDUFV1, SOS1, SPAST, SPTAN1, SPTLC2, SRD5A3, SRPX2, ST3GAL2, ST3GAL3, ST3GAL5, STRADA, STS, STX1B, STXBP1, SUCLA2, SUMF1, SUOX, SURF1
Column: Table_1.docx-1-Gene_2
Caption: (PCR), and (c) having taken a genetic assessment, including trio-based targeted gene panels testing (**Supplementary Table 1**)  Click here for additional data file

Genes (59): NDUFV2, NECAP1, NEDD4L, NEU1, NF1, NF2, NGLY1, NHLRC1, NHS, NID2, NOTCH3, NPC1, NPC2, NPHP1, NPHS1, NR3C1, NRAS, NRXN1, NTNG1, NTRK2, NUBPL, OFD1, OPA1, OPHN1, OTC, PAFAH1B1, PAH, PAK3, PANK2, PAX6, PC, PCCA, PCDH19, PCNT, PDHA1, PDHX, PDSS1, PDSS2, PEX1, PEX10, PEX12, PEX13, SYN1, SYN2, SYNGAP1, SYNJ1, SYP, SZT2, TACO1, TBC1D24, TBP, TBX1, TCF4, TH, TMEM165, TMEM216, TMEM67, TMEM70, TNK2
Column: Table_1.docx-1-Gene_3
Caption: (PCR), and (c) having taken a genetic assessment, including trio-based targeted gene panels testing (**Supplementary Table 1**)  Click here for additional data file

Genes (59): PEX14, PEX16, PEX19, PEX2, PEX26, PEX3, PEX5, PEX6, PEX7, PGAP2, PGAP3, PGK1, PGM1, PHF6, PHGDH, PIGA, PIGL, PIGN, PIGO, PIGP, PIGV, PIGW, PIGY, PLA2G6, PLCB1, PLP1, PLPBP, PMM2, PNKD, PNKP, PNPO, POLG, POMGNT1, POMT1, POMT2, PPOX, PPT1, PQBP1, PRICKLE1, PRICKLE2, PROC, PRODH, TPP1, TREM2, TREX1, TRPM6, TSC1, TSC2, TSEN2, TSEN34, TSEN54, TUBA1A, TUBG1, TUBGCP6, TUSC3, TWNK, TYROBP, UBA5, UBE3A
Column: Table_1.docx-1-Gene_4
Caption: (PCR), and (c) having taken a genetic assessment, including trio-based targeted gene panels testing (**Supplementary Table 1**)  Click here for additional data file

Genes (56): PRRT2, PSAP, PSAT1, PTCH1, PTPN11, PTPN22, PUS1, QDPR, RAB39B, RAB3GAP1, RAF1, RANBP2, RARS2, RBFOX1, RBFOX2, RBFOX3, RELN, RFT1, RHOBTB2, RNASEH2A, RNASEH2B, RNASEH2C, ROGDI, RPGRIP1L, RPIA, RTN4R, RYR1, RYR3, SAMHD1, SCARB2, SCN1A, SCN1B, SCN2A, SCN3A, SCN4A, SCN8A, SCN9A, SCO2, SDHA, SERPINI1, SETBP1, SGCE, UNC80, VPS13A, VPS13B, VRK1, VRK2, VWF, WDR45, WWOX, XK, YWHAG, ZDHHC15, ZEB2, ZFYVE26, ZNF41
Column: Table_1.docx-1-Gene_5
Caption: (PCR), and (c) having taken a genetic assessment, including trio-based targeted gene panels testing (**Supplementary Table 1**)  Click here for additional data file

Paper: PMC9416002
